Source: Rummagene, which extracts columns of genes from supplementary tables. Genes are given as human symbols even where the study used another organism, and not in the table's order.

Genes (40): FLT1, CCNB2, GABARAPL1, DDIT3, PLK1, EGR2, FOSL1, GADD45B, FOS, RXFP1, TNFSF14, FGFR1, SOCS1, TEAD3, AIM2, LY96, ADRB1, F3, DUSP2, FOSB, DUSP7, IL1R1, BAMBI, SLC25A4, CXCR4, CXCL3, LAMA3, LTBP1, IL10RA, GNAL, CSF1, RRM2, IL17RA, SOCS3, IL15RA, MMP7, HMOX1, EDN1, ME1, HOMER1
Column: mmc3.xlsx-Gene_lists-Unnamed_14

Genes (1247): RGS2, CRISPLD2, VSIG10L, CEP104, FAM221A, SLC9B1, FBXL13, TENT5B, PDE4DIP, SDK2, SLC25A35, MS4A4E, ZNF558, CDK18, LRRC69, ATP7A, TMEM8B, FAM229A, KRABD4, YPEL5, ENO3, AHCYL2, DHX58, PAN2, TMEM86A, CHRNE, DTX4, CHD2, ZNF514, SAT2, MCC, IFI16, LRRC37A, AVIL, TMEM169, NMRK1, GCNT1, PLXNA3, CLEC12B, UBE2L6, HLA-DPA1, TRIM73, ADA2, ZNF658, ABTB2, TUBA1A, ZBTB46, NLRP4, CCDC73, GSN, SLC35D2, DAPP1, LBX2, SP140L, C12orf76, FLNB, NBPF1, SLC9A5, SERPINB2, FAAH, KLHDC8B, GUCA1B, CCNI, C17orf113, NBPF11, BBS9, GAB1, AGO3, BTN3A2, SYF2, MSLN, MT-ND4L, ICAM4, DLX4, DNAJB2, RBM44, ECHDC2, CNTNAP1, ZNF608, ARL17B, CLEC2D, RASA4B, TRPM4, NUDT13, ZKSCAN8, TMEM38A, ZNF575, ATP2B4, COL9A2, TLR1, DDX60L, CACNB1, KLF4, TNFSF13B, CTSS, HYPK, DENND4C, CD37, WBP1, PCDHGC4, ANKRD6, TBC1D17, UCN, THAP2, PPP1R3F, ONECUT2, RPS6KA2, REPS2, SORL1, BBOF1, TFEC, AK9, SLC26A7, LPAR2, ERV3-1, SPOCK1, PCDHGA1, PAN3, TRPM8, SCARA5, SIRPB2, PLD2, MST1, CSF3R, HLA-DRA, EFEMP2, LMTK3, ZNF547, CDNF, KCNMB3, DNAAF9, TG, NBPF12, KRABD5, SMAP1, GABARAPL1, ATG14, HLA-DMA, NTNG2, NEB, SLC38A6, RABGAP1L, PHLDA2, PNRC1, LMF1, NBPF15, KLHL24, TXK, LENG8, ADGRE1, NEURL2, C1R, GIMAP8, SLC4A8, LRIT3, SKIDA1, RAD51AP2, SDS, PYROXD2, DIP2A, DPEP2, SKOR1, CCDC30, ACY3, FMNL1, JAK2, ASIC3, STX7, RALGAPA2, C9orf72, PPP2R5B, HEXIM1, MYO9B, MYO5A, CTNND1, SRD5A1, TMT1A, MS4A14, ZNF366, ZC3H11A, SAT1, PPM1M, CCDC163, BICRA, M1AP, EPAS1, PCDHGB1, TRIQK, POLR2J3, TEC, MSH4, EVI2B, KCNC3, SWT1, ZNF596, ERP27, PNISR, TNFSF4, ANKRA2, PLXDC1, HERC3, CCDC88B, SYCP2L, C19orf18, CACNA1E, LRRC39, PRH1, DCAF4L1, ZXDB, GARRE1, MAP3K12, NMUR1, MROH6, PANX2, NHSL2, CAMK1D, BEGAIN, HLA-E, TBC1D30, CDKN1C, ZNF490, GPR83, KLHDC1, RNF213, IGF1, CD7, NAPSA, UBN2, SLC4A4, CES3, ABTB3, PROCA1, TP53I13, ZNF774, DEGS2, ATOSA, TSSK3, PDE1B, FOXP2, ADM, GPAT3, H6PD, CLHC1, PRKCB, STING1, CAPN11, CDK20, MYEF2, RASGRP4, L3MBTL1, TESMIN, PLPP1, PLCD1, PARP9, MSR1, KIF17, KDM5D, CCDC40, GASK1B, CRACR2B, RBM33, THSD1, DENND5A, CNTN4, BTG1, MAP2K5, PDGFC, SYNRG, INO80D, FBXO15, GEM, TPTE2, CRYBG1, NBPF14, RYBP, BCL6, SLC12A8, BATF2, PTK6, BTN3A1, CSMD3, CIMAP1B, ADAMTS10, PRAF2, IL10RA, PREX1, C19orf38, YPEL1, PEAK3, MT-ND4, ROBO1, HSPG2, NEIL1, GTF2IRD2, PARP15, ERO1B, WDFY2, EFCAB12, C2orf72, BIN1, SMIM14, IRS2, PCDHGA6, XPA, LAIR2, TSPAN10, CRYZL1, OTOA, IRF7, GDPD3, SIGLEC1, C1QTNF6, TXNIP, ZNF10, ZNF555, SLAMF7, GRIP1, KCNIP2, CSGALNACT2, SYNJ1, OVGP1, CTSF, KPNA5, CFAP157, EFCAB5, PUS10, CIROZ, REC8, ADPRM, ADAM8, LEPR, SLC6A13, ZNF814, CACNB4, MEX3B, MISP3, SAMD8, CYTH4, NLRP1, RAB27B, APOBR, DACT3, CLMN, IQANK1, DBP, EVL, PTPRC, IDNK, XAF1, SARM1, ICAM5, RGS3, USP9Y, DCST2, RUFY3, CD300A, MTHFR, AP1G2, PTPRN2, TIGAR, NCOA2, ACSBG2, GATAD1, CAPS, THEMIS2, PIK3R6, TNNI2, ITGAX, SLC14A1, NCALD, ABTB1, DISC1, THNSL2, PIWIL2, ZFP3, MX2, FGD3, LRRC24, PROM2, SENP7, MYO18A, MAMSTR, CBLB, DNASE1, PCDHGA8, SCARF1, SPATC1, KCNMB1, MLXIP, FRY, ZNF467, DNASE2, TKTL1, NCOA3, RHOC, CATSPERG, DNM3, HMBOX1, SIGLEC10, RAB33B, ALKBH6, ATP13A4, NAV1, NEK3, ZBED3, ASAP1, SLFN5, THBS3, ARHGAP6, OMA1, ITGA7, SOS2, FAM168A, RHOB, SCUBE1, SAMD9L, BTG2, PTAFR, OASL, BLNK, ZMAT3, ZNF461, TTC28, SEL1L3, C6orf163, IL2RG, NCAM2, CYRIA, PRAM1, TLE1, KCND1, PCP2, ERN1, PADI2, ADD2, PTPRH, ACACB, KCNQ1, KIAA0513, CLN3, MAGI1, DENND1B, ING4, GIPR, DENND6B, FOSB, ABCA10, GMIP, GBP2, BRD10, RIN3, TRPM5, TMEM144, A1BG, PABIR3, SLC44A2, ERMAP, IL11RA, FRA10AC1, LMNTD2, ZDHHC21, ADD3, REEP1, PIGZ, PCDHGA2, SOX5, ZNF484, PCDHGA12, PMEPA1, MMP19, NOTUM, HSBP1L1, TNFRSF25, GPRC5C, UGT8, ZNF843, VAMP5, SYTL1, HTRA3, SLC49A4, CFP, SEPTIN6, PHAF1, ARRDC5, CLN8, ZNF391, IZUMO4, PCBP3, ZBTB20, PARP12, GOLGA8M, ANKDD1B, CD36, DNAH1, TNXB, LCP2, ATP6V1C2, SMAD3, CALHM2, RAB4B, GHRL, QRICH2, GAS2, TMEM63A, ZNF117, EFCAB8, PBXIP1, BBS10, PCMTD1, UNC79, PIWIL4, KRABD2, ZNF181, FMN1, AMY2B, HLA-DMB, DCLRE1C, TRMT10B, MROH8, TGM5, FTH1, ADRB2, CUBN, IER5L, STAT2, RASD1, NTRK3, PLEKHH1, ZNF585A, TNFAIP2, CNR2, TBC1D32, SPAG8, MEFV, GFRA2, ZMYM6, CCR5, MADCAM1, TRPV1, PCDHGB4, ADAM11, NOTCH2, HSF4, SIGLEC5, NOL3, PCDHGB5, LRP10, MBD5, TP53INP2, GTF2IRD2B, H1-0, CACNA1D, SAXO4, IGSF6, RAP1GAP, AOAH, VN1R1, TENT5A, GRID2IP, KLHL6, FOXN3, ZNF606, ZNF425, ADCY6, ACSF2, RAB11FIP4, ATG16L2, VAMP1, LILRB2, CSF1R, HLA-DQB1, GRID1, TESK2, ARHGEF40, MTMR11, ADAM22, SERINC5, SH3PXD2A, MAPK8IP3, SGSH, KCNE3, TBX1, PHF21A, GATAD2B, TMPRSS9, NRG4, SCNN1D, NFKBIL1, PCDHGB3, AXL, NOG, DOCK4, ABRAXAS1, CUEDC1, HBP1, TDRD7, ITPRIPL2, IFIT2, CTSK, TCAF2, TAS2R30, GSTM2, ZNF836, PRCP, PLK5, SYNE1, FRMD4A, PATL2, NPIPB4, ANXA2R, CREBRF, PLBD2, COL7A1, MAPK8IP2, LRMDA, ZNF862, ZFYVE28, C17orf100, UTRN, TRAF3IP2, ZNF296, TP53INP1, TMEM229B, TBC1D3L, TMEM94, HHLA2, ZNF396, IL16, ZFYVE1, TGM1, KIZ, OLFML3, ZNF211, STX16, ZNF35, RAB40B, PRDM1, RTN2, RSRP1, LDAF1, SIGLEC15, ARHGAP25, AHNAK, SAMD11, SYCP2, SPACA9, STX4, DAPK2, C18orf32, FBXO32, CDKN2B, SNX18, LAMA5, PELI2, FGF17, SLC7A11, ADCY4, AIFM3, STAG3, FBXO39, ARL15, OLIG1, VWA5A, ABCA7, TIMP2, MGLL, QPRT, MAP2K6, RBM34, ZNF713, HLA-DPB1, PRKN, SLC27A3, RUNDC1, RUFY4, CLIP2, SIDT2, GLRX, MYOM1, ARTN, SOCS1, RAB3C, DNAJC5B, ELF4, ESRRB, SNX32, PCLO, ATL1, GAA, SLC16A5, RUNX2, SPATA1, ZNF251, RGL1, TNS1, RASAL2, TMEM116, EFCAB13, CD84, IQSEC2, SPMIP4, PICK1, ZNF83, NBPF10, ZNF846, MOB3B, F2R, ZHX2, GADD45B, PAM, PNPLA7, CALCOCO1, RERE, TAS2R4, ZSCAN30, SCART1, TMEM91, PLD1, CES1, HSPBAP1, GOLGA1, IRAG2, RBMS2, RPH3AL, GUCY1A2, ACAP1, FMO5, BNIP3L, ZFC3H1, SLC48A1, NIPSNAP3B, ELK3, GPR85, ZNF382, PCDHGA5, DQX1, VAMP4, TLCD5, CFAP58, CKB, TNFSF14, NOXRED1, ZKSCAN3, TLR10, VPS13B, HNRNPA1L2, ZFHX2, CREBBP, ZNF610, SCPEP1, MT-ND2, PCSK4, CNTNAP2, CD244, ARRDC3, PLEKHM3, CCDC7, STAT5A, JUN, CD44, ZNF404, GABARAP, NABP1, TOM1, BCL3, GBP3, KLF1, BCORL1, TCF23, CCDC159, MYO15B, IL31RA, SLC25A20, WIPI1, LILRB3, GGT7, ARL5C, PECAM1, HEXIM2, CD72, SERPINF2, AMPD3, ADAM23, SMARCD3, SEPTIN1, N4BP2L1, EXD3, KLF7, EFHB, TRIM66, SLC8A1, TPP1, SCARB2, FCER2, WDPCP, CCDC191, RRH, ATG4C, ITGB7, CYSLTR1, KLHL3, TTBK2, CD209, CD302, SERPINI2, MANBA, CCDC146, ATP10D, C11orf21, SPON2, GPR52, VMAC, XYLT1, GPR162, ZC3H3, RFFL, SLC15A2, STXBP1, LHFPL2, COL18A1, PHLDA1, GPCPD1, LDLRAD2, SLC37A2, KMT2C, SRGAP2B, BASP1, HMOX1, PAQR8, ZMAT1, TF, APBB3, RENBP, TSPAN2, ZNF470, ABHD8, ARC, HEBP1, H2AC7, SLFNL1, NSMAF, ACER3, ZNF501, FAM228B, NLGN2, CFAP70, CFAP46, GARIN1A, IQSEC1, COL23A1, DDIT4, STAB1, ATOSB, PARP10, RDH5, HTR2B, NPHP3, PPP1R3A, ZNF154, ANGPTL6, ME1, TSGA10, SNX29, KCNA3, CD86, SGK2, CDH23, ANKRD50, MAP3K7CL, WDR49, RMDN2, PKIG, RCAN3, UTY, NBPF20, GIMAP1, CLCF1, TBX19, SPATA7, ACAD11, IFITM10, NECTIN4, ARHGAP9, SRGAP1, SLCO3A1, GM2A, MSI2, DGKA, CASS4, SH2D3C, LGALS2, NEDD9, ZFYVE16, ZNRF1, HHIPL1, SSBP2, GGA2, BKGD, CAPN3, MYO7B, AOC1, LEAP2, SEMA3B, RHBDF1, YPEL3, NOXA1, RARG, VPS13C, IL3RA, COL9A3, PFKFB2, KCNQ3, PTCRA, ENHO, FAM241B, TMEM176B, ZNF793, LTBP4, LILRB4, ZNF571, ZNF385C, SEZ6L, PLCB2, SLC24A3, ZCWPW1, ACSM1, PRX, FANK1, TRANK1, SLC4A3, LILRA2, CCDC68, IGIP, SIGLEC6, YPEL2, MEGF6, WDR27, SNAI1, NCOR2, FHDC1, LY86, MILR1, TBC1D2, ADGRB1, HOXB3, CARF, GVQW3, DNAJC28, MYOM2, GPC2, JUP, LPAR4, KANSL1L, KDM4C, RSAD2, SLC10A7, RFX8, DYNLT5, DLEC1, NFXL1, GNG7, DORIP1, COL25A1, LIMA1, HLA-DRB1, LPAR5, BRICD5, PLD3, FAM227B, ZNF277, FKBP11, GSTM4, KRTCAP3, NHLRC4, PIEZO2, NAIP, DEPTOR, SULT1A1, LPP, PCNX2, MAFA, C5, CPS1, ATP1B1, SDK1, MAN2A2, JAML, ZNF226, KCNK10, ARMH4, IMPG2, KIT, HSD17B11, FGF18, SLC39A1, IFRD1, TSC22D2, TTLL3, GPATCH2L, CDK19, ZFP28, ZFAND3, SRGAP3, ELMO1, BMPR2, PDE4B, GOLGA8B, ZC3H6, FER, MFSD11, ZBTB22, HLA-DRB5, DMXL1, SMAD9, PCDHGA7, CD74, SERPINF1, RXFP1, MPZ, PLIN5, MAP4K1, TMC4, CCDC17, C11orf71, COL5A1, LSP1, CSGALNACT1, SH3BP4, CCNG2, HSPA2, IRF4, TNFRSF4, ARHGAP26, PLB1, TCP11L2, CCT6B, PLXNB3, BICRAL, HCN2, MAPK15, BCAS3, HAVCR2, CNNM2, COL24A1, KDM6B, ABHD4, IGFLR1, BLTP1, PRR5L, ANKRD10, KYNU, NBPF26, CLEC18B, EPHB3, TBC1D10C, PLA2G6, TFEB, PRKCE, KCND3, CLDN7, SPMIP1, HES1, BRI3, CHST12, HIPK2, CLK4, PTGS1, RAP1GAP2, ADGRL1, DOCK1, MAGEF1, KLF2, TRIM52, DRC8, PHYKPL, LRP1, ODAD1, C10orf143, TMEM119, NIPAL3, TLR6, AZIN2, SECISBP2L, APBB1IP, SLC2A14, ACTMAP, SLC24A4, RHOXF1, EZH1, DNAJC4, GNS, ALDH2, TPM2, RET, P2RX7, GPER1, DDAH2, FCHO2, BMF, TEX22, MPEG1, RRAGC, GPR146, TRAF1, KLC4, APOC1, ZNF613, CLIP3, NKPD1, CA11, RFX3, TTC39B, CCNYL1, PLXNC1, GIPC3, LY9, PCDHGB6, PJVK, GLT1D1, CADM1, MBD6, PHACTR1, POLD4, HEATR5A, SLC9A7, APOC2, SGK1, TET1, POU2F2, COL11A2, FAXDC2, LPIN3, HOMER2, C1orf54, IFI30, LRRC37A3, EPHA10, ANO8, SNX21, CFAP47, ZFP14, PSAP, VPS9D1, ACCS, TSC22D3, SMPD3, ASAH1, TBC1D19, SRPK3, FGD2, LTK, ZNF577, EVI2A, DST, CUX1, CIITA, SHFL, APOBEC3F, HECTD4, C2orf92, NFE2, SPINT1, MS4A2, GSDMB, RND1, ZNF581, CCDC183, ANO9, ZNF20, TTC21A, EGR1, LASP1NB, CCDC154, CDK5RAP3, CCDC9B, MAFB, GOLGA8H, RNF130, ADAM20, PLAAT4, RNPC3, RNF144B, AGRN, AGO4, MS4A7, RBM47, C3, PDLIM1, CBX7, MOB1B, CAMKV, FBXL20, RIGI, ABCA6, INTS6L, TAGLN, NCOA6, MPZL2, SEC31B, TIFA, RNF24, AMACR, PPFIBP2, CTSO, ZNF493, NBEAL2, PIK3IP1, EFHC1, MT-ND1, BCO2, UCP3, ABAT, PCDHGB7, GALNT4, ARMCX4, ST8SIA6, BAIAP2, MYH15, P2RX1, TRIM23, IL18, GOLGB1, ALPK3, PCDHGA4, IQCN, ABCC2, ZSCAN2, CRLF2, PKIB, ATXN1, SLC22A1, HAMP, SUPT3H, STARD10, LY75, F13A1, GLIPR1, ADGRL2, SLC26A11, RCBTB2, PCDHGB2, LRRC27, RHBDF2, TTC14, SH3TC1, FYB1, SLC17A5
Column: mmc3.xlsx-Gene_lists-MV411_FOS_ChIP_and_RNA_overlap_after_10_nM_Gilteritinib

Genes (1278): PRNP, RHOH, NBL1, YWHAH, UBE2E2, ZNF598, ALG3, CDCA3, COA3, GARS1, LIG1, RUMY3, IL2RA, H2BC18, XRCC2, MRPL51, ADAM15, XBP1, H1-3, PGAM1, H1-6, ALDH18A1, DAD1, ALOX12, ALYREF, CENPM, MRPL12, EXOSC3, NUP155, FBF1, SRM, GSDME, EPDR1, ATAD3B, FAIM, SOD1, GPR153, MAK16, SLC20A1, RNF157, TRAIP, CENPH, CHEK1, KIF11, DDX39A, TUBA1B, SLC25A15, SMKR1, RAD51AP1, ZMYND19, RNF126, ZWILCH, PAK1IP1, HSD11B1, LRRC59, C8orf33, TSEN15, PTRH1, UQCC3, ASPHD1, CCT7, MBOAT2, MRPL4, USP54, TUBG1, PTPN3, ITGB3BP, NCLN, PPIL1, RHOBTB3, CSE1L, NOL6, FKBP9, TRMT6, NOC4L, FARSA, NIP7, NOC2L, RAD54B, SDC4, NDUFAF2, MCM10, CHAC1, AGMAT, FUOM, TONSL, ALDH1L2, ADM2, CCNE2, ZWINT, WWC1, TIMM10, PSMB3, SLC7A5, SRD5A3, SAPCD2, CCDC138, CDCA5, LRRC45, MRPS12, GTF3C6, DHFR, CENPO, NASP, SLC1A5, CACYBP, COCH, WDR5, PIMREG, IL1RAP, NUTF2, SPATS2L, ECE1, UNG, NETO2, INAVA, ATP6V0E2, RPA1, RUMY4, WNT3, ACY1, RNPS1, HMMR, SLC29A1, NDNF, PSAT1, FANCM, TXNDC5, TMPO, MCM6, ETV4, NIBAN1, SLAMF8, TBC1D4, EZR, UMPS, NCS1, H3C15, LRP8, NEFH, SNU13, PRPS2, TRAF3, FADS1, H4C3, PA2G4, PWP2, POP1, CDK2, NDUFS8, UQCR11, CD151, PUF60, GPATCH4, EXOSC4, STUB1, JMJD8, CHTF18, HSD17B8, DNA2, PCK2, ZCCHC17, AURKB, CDT1, GAMT, UBE2S, H2BC12, CCDC150, NIT2, PVR, H2BC8, HSPD1, FANCD2, OIP5, ROMO1, CHAF1B, APOL4, LAGE3, MT-ND6, DDX55, RFC4, SNRPB, NOP56, LOXL1, AURKA, PSMD1, CCNA2, PUS1, SUV39H2, H2AC4, H2BC13, BLM, CHPT1, FAS, H3C1, LRR1, KIF9, FAAP24, SHMT1, MRPS34, NEXN, H4C2, CENPN, PRMT6, ABCF2, GATM, MRPL13, CNOT12, MASTL, APBB2, NEURL1, MRPS2, C1QBP, PLCB4, TRIAP1, TMEM121B, ELOC, RPGRIP1L, DHCR24, ASAP2, CENPX, MELK, GMNN, PSMG1, NUP188, ADAM9, RNF26, VEGFA, PCLAF, NANOS1, STK17B, TRIP13, H2BC6, TIMM8B, C9orf40, CKS1B, NUDC, RRP1, HSPE1, CISD3, FASN, CIBAR1, GABRD, CDC25B, RECQL4, GAS6, H3C2, NUP88, TERT, HAUS7, TOMM5, RAC3, SLC25A11, OGFOD1, ASF1B, GNPNAT1, CCT5, PROCR, PRDX4, CENPP, METRN, BORA, DCLRE1B, CCDC170, MATK, PRTN3, PES1, NUF2, STOX1, EME1, TSR1, ZNF519, XRCC6, MMAB, UQCC4, ORC6, MIF, MAD2L2, BCL7A, DBNDD1, LIN9, PHPT1, FBXO10, PUSL1, ZNRF3, DCTPP1, H3C11, MOK, IL15RA, GSTCD, SIGMAR1, TIPIN, SLC39A14, TSPAN9, OAF, UBL5, TRIM47, CENPA, CHCHD4, RAD1, POMGNT2, GNB4, ING2, UHRF1, COMTD1, FANCI, GDF11, TRAP1, ZNF850, CDC25A, KNL1, DHRS9, TPI1, ADAMTS14, H3C12, TIMM21, THOP1, GCH1, EEF2KMT, DIAPH3, SLC25A10, PGAM5, SENP3, CCNE1, MYOF, PIF1, EEF1AKMT4, ATP5MF, NSD2, DONSON, PSRC1, IGFBP2, GINS3, SKP2, MYBBP1A, ZNF695, ENDOD1, BEX3, ZMYND10, GRB10, THOC3, SLC4A11, MCM3, FANCB, ARHGEF39, TIMM50, RPA3, RASL11A, DPCD, CDC45, MPP2, AARS1, MAGOHB, CEP76, OXCT1, H2BC3, DLGAP5, H2BC4, PC, CHST10, TROAP, PPRC1, NOP16, POLE3, SPRY2, CTPS1, MMD, TFB2M, CCND3, MFSD2A, UBE2C, KIF23, CLUH, MRPL24, H4C6, BCAT1, CPNE7, HROB, HMGB3, DYNC2I2, PPP5C, POGLUT2, U2AF2, RFC5, DIPK1C, CDCA2, AIRIM, FIGNL1, BRCA1, SURF4, EMG1, PI4K2B, PAQR4, WASF3, C1orf198, RAB15, ZNF584, SKA3, UTP20, RPP25, HMGB2, NAP1L5, RPS17, RRM1, WDR62, MMS22L, LRRCC1, ARHGAP21, CAD, PEX11G, ERH, RRM2, DSN1, KIF24, MNS1, TOP2A, TRAPPC4, CCDC167, STON2, ACD, SLC39A8, CDKN2C, NOP10, TCF19, MTFR2, TMEM14A, TMEM160, EIF4EBP1, BANF1, H2AC8, RNASEH2A, SPAG5, DNPH1, HMGN2, POC1A, ANKRD35, KATNB1, MXD3, EIF4E, FAM222A, PARP2, TBX3, RUMY2, CFAP263, SLC35G1, ANK2, ULBP3, ATP5MC1, CEP55, DARS2, RIBC2, PFAS, HAUS6, KNTC1, NCAPD3, DMAC1, RDH10, S100B, GINS2, TNIP3, DDX21, GALK1, METTL26, KHK, SYT2, JPT2, NDUFAF8, RHEBL1, PHLPP2, MSH6, ATAD5, H2BC17, TOPBP1, H4C12, MSTO1, ENO1, MCEMP1, GPC1, PACSIN3, E2F7, BRIP1, PPIH, ANKRD22, XPO5, GTPBP4, EEF1AKMT1, EI24, ATP5MC3, KIF26A, TAF5, FDXACB1, CRELD2, ARL2, SLC3A2, STMN1, CNOT9, GLO1, PLXNA1, CYP51A1, RANGAP1, H3C8, AKR1C2, H2AZ1, H4C5, GLRX5, ANAPC11, LAS1L, GADD45GIP1, MRPL39, NRGN, CCND2, CKAP4, PMP22, DYRK3, PARK7, MPHOSPH6, PRRT4, FAR2, OSBPL3, LMNB1, STIP1, H2BC7, MAGI3, SMYD5, OGDHL, KIF15, FH, MCM2, TLCD1, H2BC21, EIF5AL1, ERCC6L, TFDP1, POLR1F, TUSC2, E2F8, DEK, NDUFS6, B3GLCT, TUBA1C, PRMT5, CBX2, PRELID1, ANLN, DNAAF5, POLR2L, TICRR, GLIPR2, CDK1, BCL2L12, DOK4, CCDC34, ARPC1A, IPO4, SDF2L1, NAA50, H4C8, DPYSL3, KCNG1, NDUFB2, POLR3K, EIF2S1, RTN4IP1, NEMP1, SFXN1, HNRNPAB, APBB1, CCNB2, WDR90, RIN1, FCER1A, PRXL2A, HIP1R, KIF2C, H2BC10, POLR3G, CCDC28B, SAE1, PIERCE1, MTLN, HYOU1, STAMBPL1, THAP7, CFAP20, TMEM177, GTSE1, LDHA, RFWD3, MIX23, FIRRM, PDF, GOLM1, C1orf74, NUDT1, PRDX1, SNRPC, TXNDC17, SNRNP40, TMEM237, AUNIP, FKBP4, RAD51C, RTN4R, PSME3, KIF22, FSBP, NAXE, BYSL, EBNA1BP2, BRCA2, APOBEC3B, ARPC5L, GRWD1, POLQ, TSPAN4, YWHAQ, ECT2, FERMT1, CDCA7L, NUBP2, TUBB4B, RGCC, MAD2L1, H2AC12, CSPG5, DTL, BMP8B, SCRIB, NDUFB6, MPV17L, POLR1G, PSMD14, CDKN3, ANKLE1, DUSP2, NUDT15, WEE1, BUB1, POLR2I, POLE2, ICMT, YBX1, POLD3, RUVBL2, SFXN2, DNAJA1, AHSA1, CDC20, VDAC1, TP73, KREMEN2, TSKU, CDR2L, SLC25A22, TRNP1, UQCRQ, PIERCE2, RADIL, NXT1, DHCR7, CCNF, SSRP1, CDCA8, CKLF, MT1G, CSTF2, SPC25, LSM4, MTERF3, ESPN, PHF19, SURF2, TRMT10C, H4C9, RAPGEFL1, ATP5MK, ARHGAP19, B4GALT2, TEX30, PSMD11, CAMSAP2, HRH1, H2BC15, H2AC13, CHAC2, SLC16A1, PAK5, H2AC20, PSMG3, APRT, CISH, DAZAP1, HAUS5, NOP58, H1-5, COL15A1, POLE, GCSH, PDAP1, WDR89, MICOS13, XYLB, KNOP1, PSMC3, SLFN11, PLS3, CENPL, CYP1A1, LYAR, BMAL2, PRIM1, MCM4, NUP35, SLPI, TMEM106C, RRP9, HASPIN, CCT6A, KIFC1, ASPM, RIOX1, USP1, WDR17, CTNNAL1, CEP78, COA4, CIT, H3C13, PRXL2B, MIS18A, TELO2, DKK2, HSPBP1, CENPW, PYCR1, E2F1, JCAD, H4C4, ASIC1, CIAPIN1, POLR1C, NDUFS5, TAGLN2, PDE4D, DPH2, H2AC15, PIM1, SMC1A, NME1, RPL39L, NUP93, NDUFB3, TACO1, EXOSC2, CLPP, LAPTM4B, GRPEL2, H2AC16, PHB1, DEPDC1, VARS1, ENDOG, FUT8, TNF, NAA38, COX5B, GPRIN1, NUP107, NCAPG2, DLGAP3, WDR3, PODXL2, CABLES1, H2BC9, CENPQ, PTGES2, LRP3, CCNB1, CCND1, KPNA2, PSMC3IP, GPT2, CKAP2L, MALSU1, PIGW, SUV39H1, CENPI, NDC1, TYSND1, CCDC15, CYB5D1, MRPL14, HJURP, KIF14, MIPEP, PTTG1, KCNK5, CD320, CENPE, POLD2, ZGRF1, FANCA, CHRNA5, H4C13, MCM7, TEDC1, TOMM40L, NDUFB7, SRRD, CALR, DTYMK, NANP, KIF18B, DUSP5, UQCC2, NTHL1, ITGB1BP1, SLC27A4, UQCR10, RFC2, CENPV, ZNF367, RAB39A, H3C3, RACGAP1, ATAD3A, TMEM64, LRRC3, FBXO43, SUMO1, YARS1, NUSAP1, HELLS, CENPF, MTHFD1, ISOC1, LHFPL6, PRMT3, RAD54L, PLD6, GEMIN2, CHAF1A, IARS1, FAM81A, SSB, SMC2, CPXM1, H3C7, RRP7A, PKP4, GPSM2, SIVA1, CASZ1, CTDSPL, SH3TC2, IL17RC, PCNA, MCM5, WDR77, LY6E, NDUFAB1, WT1, PRPS1, TTLL12, SPRED2, PSMA7, TREM2, BATF3, ARHGEF16, PLCXD1, OPTN, IKZF2, H4C11, KIF4A, TBL3, CYC1, NUP205, GEMIN4, PYCR3, ACTL6A, TREX2, PLAUR, S100A9, RBFOX2, CMC2, E2F2, NDC80, BMP2, LZTS1, EHD4, ORC1, TWNK, DHX9, MCM8, TUBB, SPR, LRATD2, IL12A, ZNF593, POMP, DDX56, STOML2, TTI1, TSLIG3A, BOLA3, NEK2, MTHFD1L, EBP, SEH1L, MEA1, WDHD1, TYMS, CDC6, CENPU, FBL, SNRNP25, SF3A3, UBL4A, PLEKHF1, SNRPG, HACD3, SHQ1, SLC43A3, NT5C3B, H2AC11, IVNS1ABP, IL7R, FABP5, PASK, BCAT2, CIP2A, DNAJC9, HSP90AA1, MRPL11, KREMEN1, PLK4, DBN1, RMI2, EXOSC9, ERI1, NDUFA6, CCL2, GINS1, FANCG, FPR2, PDIA4, NR2C2AP, WDR76, ADCK2, CYCS, TDRKH, NCAPG, DSCC1, PARD6G, SRPK1, H2AX, CIDEB, FOSL1, H2AC14, FLVCR2, BTBD6, LMNB2, RAD51, FBXO5, STON1, RFC3, SLC2A4, KIF18A, SLC6A9, C21orf58, PRDM8, NOCT, SPDL1, SACK1D, TIMM23, POLA2, CEP15, EPOP, KNSTRN, EGFL7, CGNL1, TTF2, PRC1, CORO2A, CCDC86, PRADC1, C4orf46, FADS2, PRMT1, ADCY1, COQ3, BRIX1, DGCR8, JMJD4, PRKDC, ARVCF, PPP1R14B, PFN1, ACOT7, MAP3K21, COL27A1, SPC24, LRRC20, RANBP1, TIMELESS, SIGLEC12, C1orf216, AFG2A, CCHCR1, EEF1E1, WDR18, METTL2B, CDCA4, TUB, PEX10, CCDC124, HSPH1, NDUFB10, CDK4, MND1, EIF2B3, PNO1, TOMM40, DERL3, TEDC2, LGALS12, ETV5, TUBB6, AHCTF1, HAUS8, HIRIP3, MRPS7, TK1, JPT1, CLSPN, ALDH1B1, RRP12, SHCBP1, SPATA33, PROK2, GAREM1, CENPS, FBXW9, VRK1, MCAT, INCENP, CENPK, SVIP, GNAZ, H2AC21, SLC37A4, LDLR, BUB1B, FBXW10B, AEN, ELAVL1, PRDX2, TREM1, GINS4, XRCC3, H4C1, CCT2, ALG14, NTMT1, ESPL1, COX7B, TGFBR3L, RBBP7, ARHGAP11A, SASS6, IPO11, CDC7, DENND10, RUVBL1, GLB1L2, SAAL1, RRP36, HRAS, DKC1, PTGFRN, DDIAS, SLBP, MAGED1, SLCO4A1, DLX1, MRTO4, PPAT, ZNF280B, EIF5A, PPM1E, LSM3, TEX10, DUSP14, PUS7, DOHH, ERFE, PHGDH, TUBA4A, UBE2M, IMP3, MINDY4, DUSP6, POLA1, POLD1, POLR3H, SCD, PLK1, USP2, DEPDC1B, RCCD1, GALE, H3C10, DBF4, PGK1, MRPL20, DDX20, TMEM107, ASS1, SLC45A3, TTK, HSPA4L, VCP, RBL1, SGO2, HSPA9, SLC25A19, ESCO2, BOLA2B, SDHAF3, CENPB, MAP3K6, RPL22L1, SLAIN1, FOXM1, TRIB3, DHODH, H2BC5, FNIP2, DDX11, FDPS, DTD1, ELANE, MTBP, ESYT3, FOXRED1, HAT1, RFTN1, KIF21B, SQLE, TMEM147, CKS2, PJA1, HSPA8, TOE1, FANCC, MANF, PLCL2, PBX4, CRYZ, SAPCD1, IFRD2, EIF2S2, FEN1, PEBP1, TIMM22, UBE2T, CCT3, MSH2, CEP72, NSDHL, COXFA4L2, POP7, PBK, SLIRP, MAPK12, MRPL17, H2BC26, PRPF4, PTPRU, HGH1, ATAD2, HPDL, INHBA, SLC38A5, ZNF724, FANCE, NCAPH, GPAA1, SGO1, H2BC14, EML5, LONP1, HNRNPR, NCAPH2, GAR1, DCBLD2, NUDT8, KIF20A, RAN, NPM3, DDN, IQGAP3, RBBP8, ELL2, H1-1, AGT, MEX3D, CETN2, MKI67, CALM2, PXMP2, EXO1, NOLC1, TIMP3, ACAT2, OSM, GNG10, PSME2, FAM111B, EPB41L2, TPX2, PEA15, H2BC11, TCTN2, CDC25C, PAICS, HLTF, BTG3, NQO1, LCLAT1, C8orf88, URB2, DUT, SLC2A3, GGH, CASP8AP2, NUP85, NET1, BOP1, TLCD3A, MZT1, PEG3, SKA1, SLC7A1, GEMIN5, CMSS1, PDSS1, TIMM8A, STIL, POGLUT3, H1-4, PGAP4, TFAM, BIRC5, CEP85L, MRPL41, RAD21, CDC42EP3, NEIL3, CCDC137, TCOF1, PKM, POLDIP2, TREML2, RBM38, MYBL1, MYBL2, GFUS, MRPS26, TIAM1, PKMYT1, NHP2, MYC, PDCD5, GAL, SYCE2, LBR, L2HGDH
Column: mmc3.xlsx-Gene_lists-Unnamed_19

Genes (404): EFHB, STX4, ADRB2, SLFNL1, CD86, HSPBAP1, RUNDC1, JAML, MAFA, TLE1, SMAD9, CHST12, ITPRIPL2, RGS3, PDE4B, NIPSNAP3B, PFKFB2, ARL5C, COL25A1, SLC4A4, SLC14A1, COL23A1, LGALS2, PAQR8, MANBA, SNX29, PNRC1, RNPC3, NCALD, CCNI, C9orf72, LRRC37A, CNTNAP2, SRGAP2B, CUX1, CSGALNACT2, SEL1L3, ABTB2, ZNF425, RPS6KA2, ADAM23, CSF3R, THNSL2, MAN2A2, ANKRD50, TCF23, ZFAND3, IRS2, REEP1, HMOX1, IMPG2, PDLIM1, STXBP1, F13A1, ATXN1, ZC3H3, SCARA5, FRMD4A, SDK1, GOLGA1, RNF213, RFX3, RDH5, KCNE3, NOXRED1, HLA-DPA1, SLC15A2, SMARCD3, RGS2, ADAM20, ELMO1, CCDC68, CSGALNACT1, KLHL6, ABTB1, NCOA3, MS4A14, ACER3, CD302, CCNG2, SLC24A4, STX16, FBXO39, NCAM2, GLIPR1, WDR49, DEPTOR, PLXNC1, BCO2, LRRC37A3, BASP1, LY86, GCNT1, GOLGA8M, SYCP2L, TTC14, SH3TC1, SUPT3H, TRPM4, TSPAN2, CCR5, UTRN, ZNF366, IGF1, RGL1, PRDM1, MYO7B, SOCS1, NEDD9, ATP6V1C2, FLNB, SMAD3, RBM44, NCOA2, KCNMB1, ZHX2, ARL17B, PTGS1, PPFIBP2, CASS4, AZIN2, FBXO32, STAB1, KCNA3, PHLDA1, RERE, RIN3, HYPK, CNR2, HTR2B, CIITA, KCNK10, CES1, DST, PHYKPL, ABCA6, MPEG1, N4BP2L1, THSD1, LEAP2, BIN1, FAM168A, RAB27B, HMBOX1, TP53I13, OLIG1, IL18, TMEM86A, F2R, C12orf76, ADGRL2, PARP12, RAB3C, GLT1D1, EFHC1, MYH15, IFI16, ZSCAN2, KIT, SLC8A1, RSAD2, STX7, SORL1, MAGEF1, COL24A1, BBS10, CRLF2, VPS13B, LPP, TMEM169, ARHGAP25, BCAS3, PKIG, SMAP1, IGSF6, TNFSF4, YPEL2, RUNX2, PHACTR1, TESMIN, SKIDA1, XPA, NABP1, LASP1NB, SLC25A20, FBXL13, RBM47, DENND1B, RABGAP1L, CEP104, SAT1, KDM4C, ARL15, PDGFC, BRD10, CIROZ, PRKCE, CBLB, ZNF608, MAP3K7CL, BCL6, YPEL5, TBC1D32, KLF2, AP1G2, OLFML3, PELI2, RFX8, SLC17A5, TTC28, IL10RA, GPR85, SMPD3, XYLT1, C2orf72, RXFP1, FTH1, LDLRAD2, SMIM14, HLA-DRA, MOB1B, PIWIL4, PCMTD1, FRY, DNM3, KLF4, KANSL1L, SLC4A3, ZNF83, CADM1, FANK1, PLD1, SERPINB2, FGF18, ZNF862, SEZ6L, CIMAP1B, SLC27A3, GARIN1A, CD36, LCP2, STAT2, EVI2A, IFIT2, GGA2, PKIB, SNX18, ZNF117, TMEM144, MGLL, SLC44A2, SLCO3A1, NAIP, EFCAB12, TG, GTF2IRD2, CTSS, DRC8, GIMAP8, SRGAP3, MYO9B, CNTN4, CUBN, SH3BP4, CTNND1, PLB1, SRGAP1, SOS2, FOXN3, RIGI, CLMN, SEC31B, POU2F2, GPCPD1, MSR1, PLXDC1, SPOCK1, HAVCR2, NBPF12, MYOM1, NAV1, TP53INP2, UCP3, DNAJC5B, ARHGAP6, TXK, RNF144B, HSPG2, RALGAPA2, RYBP, LHFPL2, MYO5A, GTF2IRD2B, KLF7, ERO1B, SYNE1, HIPK2, HEATR5A, TLR1, PRKCB, TEC, DENND5A, MILR1, THEMIS2, ME1, BNIP3L, MS4A2, APBB1IP, ZNF596, ATG4C, LRP1, LY9, COL5A1, MYO18A, CD44, TMEM116, CLN8, SLC7A11, DOCK4, CACNA1D, RUFY4, VAMP5, TNFSF13B, SENP7, ARHGAP26, PTPRN2, RAP1GAP, GLRX, YPEL1, CACNA1E, LILRB4, FMN1, HBP1, CTSO, EPAS1, ZNF774, ATP10D, CCDC30, KCNIP2, ABHD4, IL16, PDE4DIP, SIGLEC1, STARD10, SERPINI2, RUFY3, FBXO15, AMPD3, ZNF277, PRCP, HLA-E, TNFSF14, ALDH2, FOXP2, SRD5A1, CCDC146, SWT1, IGIP, AHCYL2, PIK3R6, FHDC1, TIFA, GRID2IP, CSMD3, ASAP1, NSMAF, ZFYVE16, NIPAL3, CYTH4, LIMA1, ZNF658, IL31RA, KCNQ3, RHOB, ZNRF1, DAPP1, MAFB, SLC38A6, DQX1, PLXNB3, CD300A, GUCY1A2, SGK1, KYNU, SNAI1, TLR6, ST8SIA6, SDS, CLEC2D, RRH, RBMS2, NEB, MCC, DOCK1, SLC48A1, GALNT4, PHF21A, GM2A, TMPRSS9, RRAGC, HLA-DMB, NCOR2, PARP15, PTPRC
Column: mmc3.xlsx-Gene_lists-Unnamed_21

Genes (267): CENPH, FIGNL1, IL2RA, AFG2A, DTL, ACTL6A, FBXO5, TREM1, NDUFS6, OSM, ADCY1, COCH, SQLE, TEX10, MRPL13, BRIP1, RPP25, LRRC20, DUT, TRAF3, MCM10, PRDX4, NCAPH, DCBLD2, SLPI, GMNN, STK17B, MASTL, CAMSAP2, TOE1, PDCD5, ANLN, CENPW, POLQ, CYP51A1, TNIP3, CKS2, FUT8, FNIP2, SLC39A8, SKA1, E2F2, RFC4, RAB39A, TRIB3, FAIM, DKK2, RDH10, PRPS1, DEPDC1B, SMKR1, IL7R, PLD6, COL27A1, URB2, FABP5, UTP20, HSPA8, ARHGAP21, SLC45A3, SLAIN1, LOXL1, SSB, DUSP6, PRNP, RHOH, VRK1, RBBP8, GALE, PTPN3, MKI67, IL1RAP, TGFBR3L, PHF19, GRB10, CPXM1, INHBA, CCNB2, ETV5, EPDR1, STMN1, ASPHD1, SPDL1, TRMT10C, KREMEN1, SLC16A1, CCDC86, NDUFB7, PNO1, PLCL2, DNAJA1, TEX30, GNPNAT1, LCLAT1, NUDC, IL12A, CCDC34, NXT1, RFC3, BRCA2, YBX1, FAR2, MPHOSPH6, SPATS2L, POLE3, KCNG1, CCND2, MMD, RBL1, CDCA7L, HMMR, DBF4, CCNE2, PRMT6, HRH1, CCL2, MCM4, IL15RA, SPRY2, MTBP, MND1, SACK1D, POLD3, XBP1, SDHAF3, ZNF280B, LSM3, NDUFB6, MAD2L1, WT1, GTF3C6, GCH1, DUSP5, ZNF593, GLIPR2, SLC25A15, PTTG1, SVIP, UQCR10, METTL2B, SH3TC2, NOL6, TUB, PIM1, RUVBL1, WASF3, THOP1, GPRIN1, MAK16, UBE2E2, HSPD1, EI24, CDC7, PRDM8, AIRIM, NDUFAB1, COX7B, TIAM1, RUMY4, SLC20A1, TOP2A, ANKRD22, IMP3, ARPC1A, AEN, MYOF, LDLR, RCCD1, WDR3, CENPU, ECT2, ERI1, SMYD5, ENDOD1, STAMBPL1, MCM6, CDC25A, RAD21, BMP2, TRAP1, CDK1, ZMYND10, SNRPG, LRRCC1, ELL2, PTPRU, ZWINT, NUP155, MRPL39, FSBP, CIT, SLC39A14, TYMS, SEH1L, CDC42EP3, PLCB4, RFTN1, ATAD2, EIF5AL1, KIF11, CYCS, CEP85L, GOLM1, CHAC1, FAM81A, TSLIG3A, EIF2S2, NEXN, EXO1, BATF3, RPL22L1, BMAL2, CRYZ, GINS2, DHCR24, POLR3G, TCTN2, E2F7, POMP, DHRS9, UNG, SRM, NBL1, SNRNP40, BCAT1, PTGFRN, NCAPG, ADCK2, NDNF, CENPO, TOPBP1, CABLES1, TBC1D4, MCEMP1, CCNB1, SHQ1, CGNL1, HMGB2, SPRED2, RGCC, MTHFD1L, GNG10, RNF126, EXOSC4, PKM, WDR5, PRKDC, ASAP2, UMPS, LMNB1, IPO11, TFAM, MELK, PRELID1, DHCR7, NETO2, TBX3, XRCC2, CEP78, GNB4, YWHAQ, PLK4, PDE4D, TRIAP1, PROK2, CCT5, TCOF1
Column: mmc3.xlsx-Gene_lists-Unnamed_23

Paper: PMC11024925 (part 2 of 7)
